Paper: PMC13654864 (part 1 of 2)
Source: Rummagene, which extracts columns of genes from supplementary tables. Genes are given as human symbols even where the study used another organism, and not in the table's order.

Column: ADVS-9999-e77890-s002.xlsx-Table_S3-Unnamed_1
Genes (213): ABCA6, ABCA9, ABCC3, ABI3BP, ACADL, ACSS3, ACTN2, ACVRL1, ADAMTS17, ADARB1, ADCY4, ADRB1, ADRB2, AFAP1L1, AGR2, AKAP12, ALX1, ANGPT1, ANKRD29, AOC3, APOL3, ARHGAP6, ARHGEF15, ARHGEF33, ASPA, B4GALNT3, BEX1, BLACAT1, BTNL9, C19orf84, C1orf53, CA2, CALCRL, CAV2, CAVIN2, CCBE1, CCDC68, CCDC85A, CCL22, CCM2L, CCN5, CD300LG, CD93, CDH5, CDO1, CDT1, CEACAM7, CENPM, CHRNA4, CLEC1A, CLIC6, COL10A1, COL6A6, CORO6, DACH1, DEPTOR, DSCC1, DUOX1, ECSCR, EDNRB, EFCC1, EMCN, ERG, ERICH4, FAM107A, FAT3, FBXO40, FCN3, FGD5, FGFR4, FHL5, FLI1, FOXF1, FRMD3, GBP4, GDF10, GHR, GIMAP8, GJB2, GPC3, GPM6A, GRK5, GRM8, GSTM5, GYG2, GYS2, HABP2, HCN3, HEG1, HHIP, HIF3A, HS6ST2, HSPB6, IGSF10, IL22RA2, IL33R, IL7R, INSC, JAM2, JCAD, KANK3, KCNK3, KCNT2, KCTD16, KIAA1614, KL, KLF4, KLRC3, KLRF1, KRT6A, LAMA3, LCNL1, LDHAL6A, LTBP4, MAOB, MCEMP1, MEIS1, MME, MMP1, MMP7, MUC3B, MYOC, NDRG4, NECAB2, NECTIN4, NEK2, NOTCH4, NOVA2, NPR1, NQO1, NRG3, NTNG1, NTNG2, OR5P2, OR5P3, PCDH15, PDK4, PKHD1L1, PLEKHG7, PPBP, PPP1R14A, PRF1, PROM2, PRPH, PRX, PTPRB, RAMP3, RASIP1, RBP2, RGCC, RHOJ, ROBO4, RPRM, RTKN2, RXFP1, S100B, S1PR1, S1PR5, SCN10A, SEMA3G, SEMA5A, SEMA6A, SERPIND1, SERTM1, SGCG, SGPP2, SH2D3C, SHANK3, SHISA7, SHROOM4, SLC19A3, SLC33A2, SLC6A4, SLCO2A1, SLIT2, SLIT3, SMAD6, SMAD9, SMPDL3B, SPAAR, SPDEF, SPINK1, SPOCK2, SRCIN1, STARD13, STX11, STXBP6, SULT1C4, SYCP2L, SYN2, TBX2, TBX3, TBX4, TCEAL2, TEK, TGFBR3, TIE1, TLNRD1, TMC2, TMEM252, TMEM45B, TMEM47, TMEM74B, TMPRSS4, TNNC1, TRPC6, TTC16, TTC6, TTLL7, TTN, VWF, WFDC2, ZNF750

Column: ADVS-9999-e77890-s002.xlsx-Table_S3-Unnamed_2
Genes (526): ABCA12, ABCA4, ABCA6, ABCB4, ABCC3, ABLIM3, ACACB, ACADL, ACOXL, ACTG2, ACVRL1, ADAMDEC1, ADAMTS14, ADAMTS8, ADARB1, ADGRD1, ADGRF1, ADH1A, ADIRF, ADRB1, ADRB2, AGR2, AGTR1, AIM2, AK4, AKR1B10, AKR1B15, ALKAL2, ANGPT1, ANGPTL1, ANGPTL7, ANKRD29, ANKRD34B, ANLN, ANOS1, ANXA8L1, AOC3, APOE, AQP4, ARAP3, ARHGAP29, ARHGAP6, ARHGEF16, ARHGEF4, ASPA, ASPM, ATP1A2, B3GNT3, BAALC, BCHE, BEX1, BIRC5, BMPER, BMPR2, BNIP2, BNIP5, BPIFA1, BRIP1, BTNL3, BTNL9, BUB1, C14orf132, C8B, CA4, CABYR, CACNA2D2, CADM1, CALCRL, CAMK2N1, CAMP, CASQ2, CAV2, CAV3, CAVIN2, CBFA2T3, CCDC68, CCDC85A, CCL14, CCL19, CCL23, CCL7, CCN5, CCNB2, CCNE1, CCNO, CD24, CDC45, CDCA2, CDCA3, CDH13, CDH19, CDHR4, CDKN2A, CDKN3, CDO1, CDT1, CEACAM3, CEACAM5, CENPA, CENPF, CENPM, CENPU, CEP55, CFAP52, CFAP58, CFD, CGNL1, CHI3L1, CHIA, CHRDL1, CHRM1, CILP, CKM, CLDN3, CLEC1B, CLEC3B, CNTNAP2, COL10A1, COL13A1, COL17A1, COL1A1, COL3A1, COL4A3, COL6A6, COMP, COX7A1, COXFA4L3, CP, CPB2, CR2, CRABP2, CRTAC1, CT83, CTHRC1, CTLA4, CX3CR1, CXCL10, CXCL13, CXCL14, CXCL9, CXCR5, CYP4B1, CYS1, DACH1, DACT2, DCDC2B, DES, DIXDC1, DLGAP5, DLX5, DMRT2, DMRTA2, DNAAF6, DNAH12, DNASE1L3, DPP6, DUOX1, DUSP10, E2F8, ECRG4, ECSCR, EDN2, EDNRB, EEF1A2, EFCC1, EGFL7, ELAPOR2, ELF3, EMCN, EMP2, ENPP3, ENTREP1, EPAS1, ERCC6L, ERICH3, ERN2, ESCO2, ETS2, ETV1, EXO1, EZH2, F11, FAM107A, FAM110D, FAM13C, FAM162B, FAM229B, FAM3D, FAP, FAXDC2, FBLIM1, FCN3, FCRL4, FCRL5, FDCSP, FEZ1, FIBIN, FOXF1, FRMD3, FRY, FUT3, FZD4, GAD1, GALNT18, GAPDH, GDF10, GDF15, GFOD1, GIMAP8, GINS1, GJB2, GJC2, GKN2, GLDN, GNAZ, GNG11, GNGT1, GPC3, GPIHBP1, GPM6A, GPRIN2, GRK5, GSDMC, H2AC13, HAMP, HBA2, HBB, HBD, HCAR3, HECW2, HEG1, HHIP, HIGD1B, HJURP, HLF, HMGB3, HOATZ, HORMAD1, HPGD, HS6ST2, HSD17B6, HSPA12B, HSPB2, IGF2BP3, IGFBP1, IGFBP3, IGLL1, IGLL5, IGSF10, IGSF9, IL18R1, IL2RA, IL33R, IL4I1, IL7R, INHBB, INMT, IRX1, IRX2, ITGA10, ITGA8, ITLN1, ITLN2, JCAD, JPH4, KANK4, KCNB1, KCNN4, KDELR2, KHDRBS2, KIAA0408, KIF18A, KISS1R, KLK11, KLRD1, KRT14, KRT15, KRT17, KRT23, KRT8, KRT80, L1TD1, LAD1, LAMA3, LAMP3, LCN2, LDB2, LEMD1, LGALS4, LGI2, LGSN, LHFPL6, LIFR, LILRB4, LIMCH1, LIMS2, LINGO1, LPL, LRRC10B, LRRC36, LRRK2, LRRN3, LTF, LY6K, LYPD1, LYVE1, MAMDC2, MAOA, MAP3K15, MAPK4, MARCO, MATN3, MDK, MELK, MEX3A, MGAT3, MIOX, MMP1, MMP11, MMP12, MMP13, MMP7, MMP9, MMRN1, MND1, MNX1, MOGAT1, MS4A15, MSRB3, MTCL3, MUC16, MUC21, MYH10, MYH11, MYH2, MYOC, MYOM2, MYZAP, MZB1, NCKAP5, NDC80, NECAB1, NECTIN4, NEDD4L, NEIL3, NEXN, NMNAT2, NOSTRIN, NOTCH4, NOTUM, NPNT, NPR3, NPY1R, NTNG1, NUF2, NUSAP1, NXPH4, OCA2, OGN, PABPC1L, PADI1, PAQR5, PBK, PCDH7, PCOLCE2, PCSK9, PDE1C, PDE5A, PDE8B, PDK4, PDZD2, PEBP4, PECAM1, PGAP4, PHLDA2, PI16, PIK3R1, PITX2, PKHD1L1, PLA2G1B, PLAAT2, PLAU, PLCXD3, PLEKHS1, POU2AF1, PPP1R3C, PRKCE, PRSS22, PSCA, PTPN21, PTPRB, PTPRM, PTPRQ, PYCR1, RAB26, RAD54L, RADIL, RASIP1, RBP2, RECK, RECQL4, REG1A, RETN, RGS1, RHBDL2, RNF182, ROBO4, RSPO2, RTKN2, RUNX1, RXFP1, S100A2, S100P, S1PR1, SALL4, SCARA5, SCN1A, SCN4B, SCN7A, SELENBP1, SELENOP, SEMA3E, SEMA3G, SEMA5A, SFN, SFTPD, SGCA, SGCG, SGPP2, SH2D3C, SHANK3, SIX1, SIX4, SLC17A9, SLC1A1, SLC2A1, SLC39A8, SLC5A8, SLC6A4, SLC7A11, SLCO2A1, SLIT2, SLIT3, SLITRK3, SMAD6, SNX1, SNX22, SOSTDC1, SPAG5, SPARCL1, SPINK1, SPOCK2, SPOCK3, SPP1, SPRYD7, SPX, SSTR1, ST6GALNAC1, STAC, STEAP1, STRA6, STX1A, STYK1, SULF1, SUSD2, SYCP3, SYN2, SYNM, SYNPO2, SYNPO2L, SYT12, TAL1, TAMALIN, TBC1D3B, TBC1D3G, TBX2, TBX3, TCN1, TDO2, TDRD1, TEK, TEKT5, TENM2, THBD, THBS2, THSD4, THY1, TIMP1, TIMP3, TK1, TMEM45B, TMEM47, TMEM63C, TMPRSS4, TMSB15A, TNS4, TNXB, TOP2A, TPPP, TSPAN12, TTK, TTN, TUBB1, TUBB2B, TUBB3, TYMS, UBD, UBE2C, UBE2T, UCK2, UHRF1, VEGFD, VEPH1, VGF, VGLL3, VIL1, VMP1, VSTM2L, WFDC2, WIF1, WNT3A, XAGE1A, XDH, ZBED2, ZNF385B, ZWINT

Column: ADVS-9999-e77890-s002.xlsx-Table_S3-Unnamed_3
Genes (535): AADAC, ABCA6, ABCA8, ABCG2, ACADL, ACKR1, ACKR4, ACSS3, ACVRL1, ADAMTS1, ADAMTS8, ADAMTSL3, ADCY4, ADGRE1, ADGRL3, ADGRL4, ADIRF, ADRB1, ADRB2, AGBL1, AGTR1, AGTR2, AKAP12, ALG3, ALKAL2, ALOX5, ALOX5AP, ANGPT1, ANGPTL1, ANKRD22, ANKRD29, ANLN, AOC3, AOX1, AQP1, AQP4, AQP9, ARHGEF26, ARHGEF6, ASF1B, ASPA, ATP1A2, ATP6V1B2, BCHE, BCL2A1, BLACAT1, BMP2, BMP5, BMPER, BMX, BUB1B, C1QTNF7, C5AR1, C7, CA2, CA3, CA4, CAB39L, CACNA2D2, CALCRL, CAPSL, CASQ2, CAT, CAV2, CAVIN2, CBFA2T3, CBX7, CCBE1, CCDC3, CCDC50, CCL14, CCL2, CCL23, CCN1, CCN2, CCN5, CCNB1, CCRL2, CD300LF, CD34, CD52, CD69, CD83, CD93, CDC20, CDCA3, CDCA7, CDCA8, CDH13, CDH3, CDH5, CDO1, CEBPD, CENPF, CENPK, CENPU, CEP55, CFD, CGNL1, CHI3L2, CHIA, CHN1, CHRDL1, CLDN5, CLEC14A, CLEC1A, CLIC3, CLU, CNN1, CNRIP1, COL10A1, COL11A1, COL6A5, COL6A6, CORO2B, COX7A1, CPA3, CPB2, CRTAC1, CRY2, CRYAB, CSF2RB, CSF3R, CSRNP1, CTHRC1, CTNNAL1, CXCL12, CXCL3, CXCR2, CYBRD1, CYP27A1, CYP3A7-CYP3A51P, CYP4B1, CYS1, DACH1, DCN, DEFA1, DENND2A, DLGAP5, DNA2, DNAJB4, DNASE1L3, DPEP2, DPT, DSP, DUSP1, E2F8, ECRG4, ECSCR, EDNRB, EFNA4, EGR1, EGR2, EGR3, EMCN, EML1, EMP1, EMP2, ENPP2, ENTREP1, EPAS1, EPB41L3, EPHX3, EPN3, ERO1A, ESAM, EZH2, FAM107A, FAM162B, FAM171A1, FAT4, FBLN1, FBLN5, FBP1, FBXL7, FCER1G, FCGR3A, FCGR3B, FCN1, FCN3, FERMT1, FGD5, FGR, FIBIN, FILIP1, FMO3, FOS, FOSB, FOXF1, FOXF2, FRMD3, FRMD5, FRY, FUT1, FXYD1, FXYD6, GADD45B, GAPT, GAS6, GDF10, GHR, GIMAP4, GIMAP6, GINS1, GIPC2, GJA4, GJB2, GKN2, GLB1L2, GLIPR2, GMFG, GMNN, GNG11, GPA33, GPC3, GPIHBP1, GPM6A, GPM6B, GPR146, GPR65, GPRASP1, GPX3, GREM1, GRIA1, GSTM5, HBA1, HBB, HBEGF, HCAR3, HCK, HDC, HEG1, HHEX, HHIP, HIGD1B, HK3, HLX, HMGB3, HMMR, HOXA5, HS6ST2, HSD11B1, HSPA2, HSPB2, HSPB8, HYAL1, ICAM2, ID1, ID3, ID4, IER2, IGFBP6, IGSF10, IL17D, IL18R1, IL18RAP, IL1B, IL33, IL33R, IL6, IL7R, INAVA, INMT, ITGA1, ITGA10, ITGA8, ITIH5, ITM2A, JAM2, JAML, JCAD, JUNB, KANK3, KCNA5, KCNJ8, KCNK17, KCNK3, KCNT2, KCTD12, KIF11, KIF14, KIF18B, KIF20A, KL, KLF2, KLF4, LAMA2, LBH, LCP1, LHFPL6, LIFR, LIMS2, LMOD1, LPL, LRCH2, LRRC32, LRRC36, LRRN3, LRRN4CL, LYVE1, LYZ, MAFF, MAL, MAMDC2, MANEAL, MAP3K8, MARCO, MCEMP1, MELK, MME, MMP1, MMP12, MMRN1, MMRN2, MNDA, MPEG1, MRGPRF, MS4A4A, MS4A7, MT1M, MYH10, MYOCD, MYZAP, NAP1L5, NCF2, NCKAP5, NDC80, NEK2, NEK5, NEXN, NFIL3, NOSTRIN, NPM3, NPNT, NQO1, NR4A2, NR4A3, NRARP, NTNG1, NUF2, NUSAP1, OCIAD2, OGN, OLFML1, OLR1, ORC6, P2RY14, PAK6, PAPSS2, PCDH17, PCOLCE2, PDE2A, PDIA4, PEAR1, PEBP4, PECAM1, PF4, PGC, PKIG, PLA1A, PLA2G1B, PLEK2, PLEKHO2, PLN, PLOD2, PLPP2, PLPP3, PLSCR4, PPARG, PPBP, PPP1R14A, PPP1R15A, PRDM6, PRELP, PRICKLE2, PRKAR2B, PROK2, PROS1, PRSS35, PSAT1, PTGDS, PTGS2, PTN, PTPRB, PTPRM, PYCR1, PYCR3, PZP, RAB8B, RACGAP1, RAI2, RAMP2, RAMP3, RAPGEF4, RASIP1, RASL12, RASSF2, RBM24, RCAN2, REEP1, RERG, RGCC, RGN, RGS18, RGS2, RHOJ, RMI2, RNF182, RNF39, ROBO4, RRM2, RTKN2, RTN1, RXFP1, S100A12, S100A2, S100A4, S1PR1, SASH1, SCARA5, SCGB1A1, SCN4B, SCN7A, SELE, SELL, SELP, SEMA3G, SEMA5A, SERINC1, SERPING1, SERTAD1, SERTM1, SFN, SFTPC, SGCG, SGIP1, SGK1, SGO2, SH2B3, SH2D3C, SHE, SHROOM4, SLC12A8, SLC15A3, SLC19A3, SLC27A3, SLC2A14, SLC2A3, SLC35F2, SLC39A11, SLC46A2, SLC4A11, SLC6A4, SLC7A7, SLCO2A1, SLIT2, SLIT3, SMAD7, SMIM22, SNCA, SNTN, SOCS2, SOSTDC1, SOX17, SOX18, SOX7, SPAG4, SPAG5, SPARCL1, SPOCK2, SPP1, SPTBN2, SRD5A1, SRPX, SSTR1, ST6GALNAC3, ST6GALNAC5, STAC, STARD8, STARD9, STIL, STX11, STXBP6, STYK1, SYNC, SYNM, SYNPO2, TAGLN, TBX2, TBX4, TCEAL2, TCEAL7, TEK, TENT5B, TGFBR3, THBD, THEMIS2, TIMP3, TK1, TLCD1, TM6SF1, TMEM139, TMEM178A, TMEM47, TMEM74B, TMOD1, TNNC1, TOP2A, TPSAB1, TPSB2, TRHDE, TRIP13, TSPAN7, TUBB6, TYROBP, UBD, UBE2C, UBE2T, UHRF1, UPK3B, VEGFD, VGLL3, VNN2, VSIG4, VWF, WFDC1, WFS1, WIF1, WNT2, ZBTB16, ZFP36, ZFPM2, ZNF331, ZNF385B, ZWINT

Column: ADVS-9999-e77890-s002.xlsx-Table_S3-Unnamed_4
Genes (531): AADAC, ABCA3, ABCA6, ABCC3, ABCG2, ABLIM3, ACADL, ACE, ACKR4, ACSS3, ACVRL1, ADAMDEC1, ADAMTS1, ADAMTS8, ADAMTSL3, ADGRD1, ADIRF, ADRB2, AGTR1, AGTR2, AIM2, AKR1B10, ALKAL2, ANGPT1, ANGPTL1, ANKRD22, ANKRD29, ANLN, ANXA3, AOC1, AOC3, AOX1, APOBEC3B, AQP1, AQP4, ARHGEF26, ART4, ASPA, ASPM, ATP1A2, B3GALNT1, B3GALT2, B3GNT3, BCHE, BDNF, BEAN1, BEX1, BEX5, BMP2, BMP5, BPIFA1, BUB1B, C1QTNF2, C1QTNF7, C2CD4A, C7, C8B, CA2, CA3, CA4, CABYR, CACNA2D2, CALCRL, CAMK2N1, CASQ2, CAVIN1, CAVIN2, CCBE1, CCDC3, CCDC68, CCL14, CCL23, CCN5, CCNA2, CCNB1, CCNE2, CD34, CD93, CDC20, CDCA3, CDCA5, CDH13, CDH3, CDH5, CDKN3, CEACAM5, CENPK, CEP55, CES1, CFD, CGNL1, CHI3L2, CHRDL1, CKMT1B, CLDN5, CLEC14A, CLEC1A, CLIC3, CNN1, CNRIP1, CNTN6, COL10A1, COL11A1, COL6A5, COL6A6, COMP, CORO2B, COX4I2, COX7A1, CP, CPA3, CPB2, CPED1, CRABP2, CRLF1, CRYAB, CSRNP1, CST1, CT83, CTHRC1, CX3CL1, CXCL12, CXCL13, CXCL14, CXCR2, CYBRD1, CYP24A1, CYP4B1, CYS1, DACH1, DDIT4L, DEFA1, DENND2A, DEPDC1, DEPDC1B, DLGAP5, DMBT1, DNAJC12, DPEP2, DPT, DSP, DYNLRB2, E2F8, ECRG4, ECSCR, EDNRA, EDNRB, EEF1A2, EGF, EGFL7, EMCN, EML1, EMP2, ENG, ENTREP1, EPAS1, ERG, ERO1A, ESAM, EZH2, F8, FAM107A, FAM162B, FAM216B, FAP, FAT4, FBLN5, FCN1, FCN3, FDCSP, FGB, FGD5, FGF2, FGFBP2, FHL5, FIBIN, FILIP1, FMO3, FNDC1, FOS, FOSB, FOXF1, FOXF2, FRMD3, FRY, FXYD1, FXYD6, GAS6, GBP4, GCNT3, GDF10, GHR, GIMAP6, GIMAP8, GINS1, GIPC2, GJB2, GKN2, GLIPR2, GNG11, GNLY, GPIHBP1, GPM6A, GPM6B, GPR146, GPR87, GPT2, GPX2, GPX3, GREM1, GRIA1, GRK5, GUCY1A2, HBA1, HBB, HEG1, HHIP, HIGD1B, HJURP, HLF, HLX, HMGB3, HMMR, HORMAD1, HOXA4, HOXA5, HPGD, HPGDS, HS6ST2, HSD17B6, HSPA12B, HSPB2, HSPB6, HYAL1, ID4, IGSF10, IGSF9, IL18R1, IL33, IL33R, INAVA, INMT, IRX1, ITGA1, ITIH5, ITM2A, JAM2, JCAD, KANK3, KANK4, KCNJ15, KCNJ8, KCNK3, KCNN4, KCNT2, KIF11, KIF14, KIF18B, KIF20A, KIF2C, KIF4A, KISS1R, KL, KLF4, KLRF1, KNTC1, KRT6A, KRT80, LAMP3, LCN2, LGI3, LGSN, LHFPL6, LIMS2, LMOD1, LPL, LRCH2, LRRC32, LRRC36, LRRK2, LRRN3, LYVE1, MAL, MAMDC2, MARCO, MCEMP1, MEIS1, MELK, MME, MMP1, MMP12, MMP28, MMP9, MMRN1, MMRN2, MND1, MRGPRF, MS4A15, MS4A2, MSRB3, MT1M, MUC15, MUSTN1, MYADM, MYCT1, MYH10, MYOCD, MYZAP, NCAPG, NCKAP5, NDC80, NDNF, NDRG4, NECAB1, NEK2, NEXN, NMU, NOSTRIN, NPR1, NQO1, NRN1, NTN4, NUF2, NUSAP1, OCIAD2, ODAM, OGN, OLFML1, OLFML2A, OLR1, ORC6, P2RY14, PABPC1L, PAEP, PAFAH1B3, PALMD, PBK, PCDH12, PCDH17, PCOLCE2, PCP4, PDE2A, PDK4, PEAR1, PEBP4, PECAM1, PEG3, PGC, PHACTR2, PITX2, PKIA, PKNOX2, PLA1A, PLA2G1B, PLAAT1, PLAC9, PLEK2, PLLP, PLN, PLPP2, PLSCR4, POU2AF1, PPARG, PPBP, PPP1R14A, PPP1R14D, PPP1R15A, PRC1, PRDM6, PRELP, PRG4, PRICKLE2, PRSS12, PRSS35, PSAT1, PTGDS, PTN, PTPRB, PTTG1, PYCR1, RAD51AP1, RAI2, RAMP2, RAMP3, RAPGEF4, RASL12, RBMS3, REEP1, RERG, RETN, RGCC, RGS17, RHEX, RHOJ, RMI2, RNF128, RNF182, ROBO2, ROBO4, RRAS, RRM2, RSPO2, RTKN2, RXFP1, S100A12, S100A2, S100A3, S100P, S1PR1, SACK1A, SAPCD2, SASH1, SBSPON, SCARA5, SCG5, SCGB1A1, SCGB3A2, SCN4B, SCN7A, SDC2, SELE, SELP, SEMA3E, SEMA3G, SEMA5A, SEMA6A, SERTM1, SFTPC, SFTPD, SGCG, SGIP1, SGPP2, SH2D3C, SHCBP1, SHISA2, SHROOM4, SLC12A8, SLC14A1, SLC19A3, SLC1A1, SLC41A2, SLC46A2, SLC6A4, SLC7A11, SLC7A5, SLCO2A1, SLIT2, SMIM31, SNTN, SOD3, SOSTDC1, SOX17, SOX7, SPAG4, SPAG5, SPARCL1, SPC25, SPINK1, SPOCK2, SPP1, SPRYD7, SRPX, SSTR1, ST6GALNAC2, ST6GALNAC3, ST6GALNAC5, STAC, STIL, STX11, STXBP6, STYK1, SULF1, SUSD2, SYNM, SYNPO2, TBX2, TBX4, TCEAL2, TCEAL7, TCN1, TENT5B, TFF1, TGFBR3, THBD, THBS2, TIMP3, TK1, TMEM139, TMEM178A, TMEM45B, TMEM47, TMPRSS4, TMSB15A, TMT1B, TNNC1, TOP2A, TOX2, TOX3, TPSAB1, TPSB2, TPX2, TRHDE, TRIP13, TRPC6, TSLP, TSPAN18, TSPAN7, TTK, TUBB2B, TUBB6, TYRP1, UBE2C, UBE2T, UHRF1, UNC5CL, UPK3B, VEGFD, VGLL3, VMP1, WASF3, WFDC1, WFS1, WIF1, WNT2, ZBED2, ZBTB16, ZEB1, ZFPM2, ZNF385B, ZNF423, ZWINT

Column: ADVS-9999-e77890-s002.xlsx-Table_S3-Unnamed_5
Genes (1307): A2M, ABCA8, ABCC3, ABCC9, ABHD14B, ABHD2, ABHD3, ABHD6, ABI1, ABI2, ABI3BP, ABLIM1, ABRAXAS1, ABRAXAS2, ACAA2, ACADL, ACAP2, ACAT1, ACBD3, ACOXL, ACSL3, ACSS3, ACTG2, ACVRL1, ADAM17, ADAMTS1, ADAMTS8, ADAMTS9, ADARB1, ADAT1, ADCY7, ADGRE5, ADGRG6, ADH1A, ADH1C, ADH5, ADI1, ADIRF, ADRB1, ADRB2, AEBP2, AFF3, AGTPBP1, AGTR1, AHCYL2, AHNAK, AJUBA, AKAP12, AKAP13, AKAP6, AKR1C2, AKT3, ALCAM, ALDH1A1, ALDH1A2, ALDH3A2, ALG9, ALKAL2, ALPK3, AMIGO2, AMOTL2, ANAPC16, ANGPT1, ANKIB1, ANKRD1, ANKRD29, ANKRD40, ANO6, ANOS1, ANXA1, ANXA3, ANXA6, ANXA7, ANXA8L1, AOC3, APOLD1, APPBP2, APPL1, APPL2, AQP1, AQP4, AREG, ARFGEF2, ARHGAP29, ARHGAP31, ARHGAP44, ARHGAP6, ARHGEF26, ARHGEF5, ARHGEF6, ARL15, ARL3, ARL5B, ARMCX2, ARNT, ARPP19, ARRDC3, ASAH1, ASAP2, ASB14, ASB8, ASCL4, ASPA, ATF1, ATF7, ATG2B, ATL1, ATP11A, ATP11B, ATP1A2, ATP1B2, ATP1B3, ATP1B4, ATP2A2, ATXN1L, ATXN7, AXL, B3GNT2, B4GAT1, BABAM1, BAG1, BAG5, BBS4, BCAP29, BCL7B, BEX1, BEX3, BEX5, BFAR, BFSP1, BICD2, BICRAL, BIVM, BLID, BLOC1S6, BMP2, BMP5, BMPER, BMPR1A, BMPR2, BNIP2, BOD1, BORCS7, BTG1, BTG2, BTNL9, C1QTNF7, C5AR1, C6, CA3, CA5B, CAB39L, CABCOCO1, CACNA2D2, CALCOCO1, CALCOCO2, CALCRL, CALD1, CALHM4, CALM1, CAMK1G, CAMK2N1, CAND2, CAPN7, CARD18, CARMIL1, CASKIN2, CAST, CAT, CAV2, CAV3, CAVIN2, CBLL1, CCBE1, CCDC28A, CCDC30, CCDC68, CCN1, CCN2, CCND1, CCNDBP1, CCNI, CCNY, CCP110, CD1E, CD302, CD59, CD5L, CD80, CD93, CDAN1, CDC42EP4, CDC73, CDH13, CDK14, CDK6, CDK9, CDKN1C, CDKN2D, CDNF, CDO1, CDS2, CEBPG, CELF2, CEP192, CEP44, CEP68, CERK, CES1, CFAP161, CFAP20, CFAP263, CFAP43, CFD, CFL2, CGGBP1, CGN, CGNL1, CHIA, CHIC2, CHMP1B, CHP1, CHPT1, CHST2, CHST3, CHST9, CLEC14A, CLEC1A, CLEC3B, CLEC5A, CLIC2, CLN5, CLN8, CLSTN2, CLU, CMTM6, CNBP, CNOT8, COL13A1, COL4A5, COL6A6, COLEC12, COLGALT2, COMMD6, COPA, COPRS, COPS4, COPS5, CORO1C, CORO2B, COX15, COX18, COX7A1, COXFA4L2, CPB2, CPED1, CPNE3, CREB1, CREB5, CRIM1, CRISPLD2, CRK, CRTAC1, CRTAM, CRY2, CRYAB, CRYGB, CSF3, CSRNP1, CSRNP2, CST2, CST5, CTCF, CTDSPL, CTDSPL2, CTNNB1, CTSF, CTSO, CX3CR1, CXCL2, CXCL8, CYB5R1, CYFIP1, CYP27A1, CYP2U1, CYP3A43, CYP4B1, CYP4V2, CYS1, CYSTM1, DAW1, DBNDD2, DCAF7, DCLRE1B, DCN, DDX23, DEFA3, DEFA4, DEFB106B, DENND6A, DEPP1, DET1, DGKG, DHCR24, DHX33, DIP2B, DIRAS3, DIXDC1, DLAT, DLC1, DLD, DNAJB1, DNAJB12, DNAJB4, DNAJB6, DNAJC15, DNAJC18, DNASE1L3, DNASE2B, DOCK5, DPPA2, DPYSL2, DSTN, DUOX1, DUSP1, DUSP16, DZANK1, ECRG4, ECSCR, ECT2L, EDEM1, EDIL3, EDNRB, EFCAB14, EFEMP1, EGR1, EGR2, EIF1, EIF1AX, EIF1B, EIF2AK3, EIF3H, EIF4E3, EIF4EBP2, EIF5, ELAVL1, ELF4, ELL2, ELMO1, EMC8, EMILIN2, EMP1, EMP2, ENTREP1, EOGT, EP300, EP400, EPAS1, EPB41L3, EPB41L5, EPC1, ERC1, ERF, ERICH3, ERP44, ERRFI1, ESYT1, ESYT2, ETF1, ETS2, ETV5, EXTL2, EYA4, F3, FAABTP, FAM111A, FAM117A, FAM13A, FAM13C, FAM162B, FAM167A, FAM174A, FAM174B, FAM184A, FAM216B, FAM219B, FAM227B, FAM234B, FAM241A, FAM47E-STBD1, FAM89A, FAM8A1, FBLN5, FBP1, FBXO28, FBXO36, FBXO7, FBXW2, FCF1, FDX1, FEM1B, FERMT2, FEZ1, FGF14, FGFBP2, FGL2, FHDC1, FHL5, FIBIN, FKBP5, FKTN, FLI1, FLRT3, FMC1, FMO3, FMO4, FNBP1, FNBP4, FNIP1, FNIP2, FOS, FOSB, FOXF2, FOXO3, FRMD3, FRMPD2, FST, FTO, FUT4, FXYD1, FXYD6, FYTTD1, FZD1, FZD4, FZD5, G0S2, GAB1, GAB3, GABARAPL1, GABRP, GADD45B, GALNT16, GANC, GATA6, GCNT3, GDE1, GFOD1, GHITM, GID8, GIMAP1, GIMAP5, GIMAP6, GIMAP8, GJC1, GKN2, GLCCI1, GNAI3, GNAQ, GNB1, GNE, GNG11, GORASP1, GOSR1, GPATCH2L, GPD1L, GPM6B, GPN3, GPR83, GPR85, GPRASP1, GPRASP2, GPX3, GRAMD1C, GRAMD2A, GRIA1, GRPEL2, GSAP, GUCY1A2, HACD2, HACD4, HAO2, HBA2, HBB, HBD, HBEGF, HDHD2, HECA, HEG1, HEMGN, HERC1, HEXIM1, HEY1, HEYL, HINT1, HINT3, HIPK3, HLF, HMGCS2, HNRNPH1, HNRNPM, HOXA5, HPGD, HPS5, HPSE2, HS3ST3A1, HSD17B11, HSD17B12, HSPA2, HSPB2, HSPB3, HSPB6, ICAM4, ID1, ID2, ID4, IDNK, IER2, IFNGR1, IFT52, IFT57, IGF2BP3, IGFBP6, IGFBP7, IGSF10, IL20RA, IL33, IL33R, IL6ST, INMT, INPP1, INSIG1, IP6K3, IQCJ-SCHIP1, IQGAP1, IRAK3, IRF2BP2, IRF8, IRS2, ITGA1, ITGA8, ITLN2, ITPKC, ITPR1, ITPRID2, JADE1, JAG1, JAK1, JAK2, JAM3, JCAD, JDP2, JMY, JPH1, JUN, KANK2, KANK4, KAT7, KATNBL1, KBTBD4, KBTBD6, KCNA5, KCNJ15, KCNJ8, KCNMB4, KCNRG, KCNS3, KCTD10, KCTD12, KDM3B, KDM6B, KDSR, KHDRBS1, KHDRBS2, KIAA0408, KIAA0513, KIDINS220, KIR2DL1, KLF10, KLF2, KLF3, KLF4, KLF5, KLF6, KLF9, KLHDC2, KLHL2, KLHL24, KLHL42, KLRG1, KRT4, LAMP3, LAPTM4A, LARP6, LATS2, LCP1, LDB3, LDLR, LEFTY2, LGALS13, LGALSL, LHFPL6, LIFR, LIMA1, LIMCH1, LIN7A, LIX1L, LMO2, LMOD1, LONRF1, LOXL4, LPAR3, LPIN2, LPL, LPP, LRCH2, LRP4, LRRC47, LRRC57, LRRC8A, LRRK2, LRRTM4, LSM6, LTBP2, LUC7L2, LURAP1L, LYRM1, LYRM9, LYSMD3, LYSMD4, LYVE1, MACF1, MAGEA9, MAGI3, MAL, MAL2, MALT1, MAMDC2, MAN1A1, MAOA, MAOB, MAP4K3, MAPRE2, MBOAT2, MCAM, MCCC1, MCL1, MED21, MED26, MEF2A, MEGF9, MEIS2, METTL24, METTL3, MFAP1, MFHAS1, MGAT3, MGLL, MGP, MIB1, MICU3, MID1IP1, MID2, MIS12, MME, MMP2, MNS1, MOB4, MOCS2, MORC3, MPC1, MPP7, MPZL3, MRAS, MRC1, MRFAP1L1, MRI1, MRPL48, MS4A15, MSMP, MSN, MSRA, MSRB3, MT1E, MT1G, MT1H, MT1M, MT1X, MT2A, MTDH, MTF1, MTMR10, MTMR9, MTSS1, MTURN, MXI1, MXRA7, MYADM, MYCT1, MYEF2, MYH10, MYH11, MYL12A, MYLIP, MYO5C, MYO9A, MYOCD, MYOZ1, MYZAP, NANOS1, NBL1, NCALD, NCBP3, NCF2, NCKAP1, NCKAP5, NCOA7, NDN, NDRG1, NDUFB5, NEBL, NECAB1, NEDD4L, NEDD9, NEK3, NEO1, NEXN, NFAT5, NFIL3, NFKBIA, NFYB, NHLRC1, NHSL1, NIBAN1, NID1, NIPA1, NIPAL2, NIPSNAP3A, NKG7, NME5, NMRK1, NOC3L, NOCT, NOTCH4, NPIPB3, NPNT, NPR3, NPTX1, NPY1R, NR2F2, NR3C1, NR3C2, NR4A1, NRBP2, NTNG1, NUDT3, OAZ2, ODC1, OGA, OGN, OGT, OLFML1, OPCML, OPRM1, OPTN, OR2A4, OR2W1, OR51S1, OR52N4, OR5P2, OR5P3, OR8K3, OR9A4, OSR1, OTUD1, OTUD7B, OXNAD1, OXSR1, P2RY13, PAG1, PAIP2, PAK2, PALD1, PAMR1, PAN3, PAPSS2, PAQR5, PARD6B, PARP12, PARVA, PCDHB15, PCF11, PCGF5, PCMTD1, PDCD4, PDE3B, PDE8A, PDE8B, PDGFRB, PDK4, PEAK1, PEG10, PEPD, PER2, PEX19, PFKM, PGAP1, PHACTR1, PHF2, PID1, PIGN, PIK3R1, PIP5K1B, PITPNA, PJA2, PKD2, PKIA, PKNOX1, PKNOX2, PLCB4, PLCL1, PLEKHA1, PLEKHA2, PLEKHB1, PLEKHF2, PLEKHH2, PLLP, PLN, PLPP6, PLS1, PLS3, PLSCR4, PLXNA2, PMP22, PMPCB, PNPLA4, PNRC1, POLR2A, POLR2C, PPARGC1A, PPFIBP1, PPID, PPIL6, PPM1L, PPP1CB, PPP1R10, PPP1R12A, PPP1R14C, PPP1R3C, PPP2CB, PPP2R5A, PPP3CB, PPP3CC, PPP6C, PRELP, PREPL, PREX2, PRICKLE2, PRKCE, PRKD3, PRKX, PRNP, PRPF38A, PRR5L, PRSS12, PRUNE2, PRXL2C, PSME3, PTEN, PTER, PTGER2, PTGER4, PTGIS, PTH2R, PTP4A2, PTPN12, PTPN13, PTPN21, PTPN9, PTPRD, PTPRM, PZP, QTGAL, RAB11A, RAB11FIP2, RAB27A, RAB31, RAB37, RAB5B, RABIF, RABL3, RACGAP1, RAD21, RAD50, RADIL, RADX, RALA, RALGAPA2, RAMP2, RASAL2, RASIP1, RASL11A, RASL12, RB1CC1, RBL2, RBM15B, RBM45, RBM5, RBMS2, RBP2, RBPMS, RBSN, RCAN1, RCBTB1, RCOR1, RCSD1, RECK, REEP1, REEP3, RELCH, REPS1, RERG, RFTN1, RFTN2, RGCC, RGN, RGS2, RGS5, RHOB, RHOBTB3, RHOJ, RHOU, RILPL2, RIMKLA, RNASE10, RNASE4, RNASE9, RNASEL, RND3, RNF11, RNF125, RNF139, RNF141, RNF144B, RNF152, RNF19A, RNF34, RNH1, ROBO4, ROCK2, ROPN1L, RP1, RPL15, RPRD1A, RPRD1B, RPS3, RRAS2, RS1, RSF1, RSPO4, RTF1, RTKN2, RTN4, RUFY2, RXFP1, RYBP, S100A10, S1PR1, S1PR2, SACK1D, SACM1L, SAE1, SAMD5, SAMD9L, SAP18, SARAF, SAV1, SAXO2, SBDS, SCAPER, SCARB2, SCGB1A1, SCGB1D1, SCHIP1, SCML1, SCN7A, SDCBP, SDE2, SDR16C5, SEC14L1, SEC31B, SEC63, SECISBP2L, SELENBP1, SELENOM, SELENOP, SEMA6A, SEMA6D, SENP5, SEPTIN10, SERINC1, SERPINB1, SERPINB10, SERPINB9, SERTAD1, SESN1, SETD7, SETX, SF1, SF3A1, SF3B1, SFRP5, SFT2D3, SFTPA1, SFTPA2, SFTPB, SFTPC, SGCB, SGCE, SGCG, SGMS1, SGMS2, SH2D3C, SH3BGRL2, SH3GL2, SHROOM3, SIK2, SIRT1, SLC12A6, SLC15A3, SLC16A5, SLC19A2, SLC1A1, SLC22A5, SLC24A3, SLC25A24, SLC25A25, SLC25A30, SLC25A38, SLC29A1, SLC2A12, SLC2A3, SLC2A4, SLC31A2, SLC34A2, SLC38A2, SLC39A8, SLC41A1, SLC46A2, SLC6A14, SLC6A4, SLC7A1, SLC7A2, SLC7A6, SLC7A7, SLCO3A1, SLIT2, SLITRK3, SLPI, SMAD2, SMAD4, SMAD6, SMAD9, SMC5, SMDT1, SMPDL3A, SMURF1, SMYD1, SNCA, SNN, SNRK, SNX1, SNX2, SNX25, SNX4, SOCS2, SOCS3, SOCS6, SOD3, SORBS1, SORT1, SOSTDC1, SOWAHC, SOX5, SOX7, SP4, SPAG6, SPARC, SPARCL1, SPATA18, SPATA31A3, SPIN4, SPON1, SPP1, SPRY2, SPTBN1, SPX, SQOR, SRF, SRPX, SRSF4, SRXN1, SS18, SSR3, SSRP1, ST8SIA6, STAC, STAM2, STARD13, STARD3NL, STARD7, STAT5B, STC2, STEAP4, STMND1, STOM, STON1, STX11, STXBP6, SUMO3, SUPT16H, SUPT7L, SURF1, SVEP1, SWAP70, SWT1, SYK, SYNM, SYNPO2, SYT11, TACC1, TACC2, TADA2B, TAF2, TAF7, TAL1, TANC1, TANGO6, TAS2R16, TAS2R3, TAS2R4, TBC1D2, TBC1D4, TBX4, TBX5, TCEAL1, TCEAL6, TCP11L2, TEK, TEKT1, TERF2IP, TES, TEX261, TFRC, TGFB2, TGFBR1, TGFBR3, THAP1, THBD, THSD4, TIE1, TIMP2, TIMP3, TJP1, TK2, TLE5, TM9SF2, TMA7, TMED2, TMEM109, TMEM11, TMEM128, TMEM139, TMEM167B, TMEM184C, TMEM204, TMEM218, TMEM220, TMEM248, TMEM47, TMEM59, TMEM64, TMEM80, TMF1, TMOD1, TMOD2, TMPO, TMT1A, TMX4, TNFAIP3, TNFRSF10D, TOP2B, TOPORS, TOX, TOX4, TPGS2, TPPP, TPRG1L, TREML4, TRIB1, TRIM22, TRIM32, TRIM71, TRNAU1AP, TRPC1, TSC22D1, TSC22D2, TSC22D3, TSG101, TSN, TSPAN12, TSPAN2, TSPAN31, TSPAN7, TSPYL1, TSTD1, TTC7B, TTLL7, TUB, TUBB6, TWSG1, TXNIP, TYW2, TYW3, TYW5, UACA, UBE2B, UBE2D2, UBE2D3, UBE2E2, UBE2G1, UBE2J1, UBE2N, UBE2V2, UBE2W, UBR1, UBR3, UBR7, UGT2B4, UNC5C, USP14, USP53, UST, UTP14C, UVRAG, VCL, VDAC2, VEGFD, VEZF1, VGLL2, VGLL3, VPS26A, VPS4B, VSIG4, VSNL1, VSTM4, WARS2, WASHC2C, WDR11, WDR26, WDR31, WDR35, WDR36, WDR43, WDR45B, WDR47, WEE1, WFDC1, WIF1, WNT2, WSB1, WWC2, XPO4, YPEL5, YTHDC2, ZBTB10, ZBTB34, ZBTB39, ZCCHC2, ZCCHC3, ZDHHC2, ZFAND5, ZFP36, ZMYND10, ZNF106, ZNF143, ZNF189, ZNF22, ZNF25, ZNF304, ZNF385B, ZNF395, ZNF398, ZNF484, ZNF506, ZNF514, ZNF559-ZNF177, ZNF564, ZNF641, ZNF655, ZNF704, ZNF804A, ZNF830, ZNF845, ZRANB1, ZRANB2, ZYG11B, ZZEF1
